Source: Rummagene, which extracts columns of genes from supplementary tables. Genes are given as human symbols even where the study used another organism, and not in the table's order.

Genes (5): COL10A1, COL1A1, ACAN, SOX9, GAPDH
Column: mmc1.docx-0-Gene

Paper: PMC11914768
